Paper: PMC8631472
Gene lists read by software from the paper's tables and supplementary files (Rummagene). Names were converted to human gene symbols, whatever the organism studied; row order is not kept.

Column: fgene-12-771092.nxml--Hub_genes
Caption: 30 top-ranked genes to get the optimized performance. The 34 top-ranked featured genes (see **Table 5**)  Metrics and literature linking the 34 feature genes to metastasis or specifically BMUBCFN1XPO1PCNAYWHAECSNK2BACTBCUL2HNRNPA1COL1A1TUBA1AILKTMEM109VAPAPCBP1BUB1COL5A1PSMA7SSR4SCRIBHSPA5TNNT1TUBBDOLPP1PMM1DCUN1D1GAPVD1SEC61BAURKAEZH2RASA1SATB2JAK2RPL26L1
Genes (20): ACTB, BUB1, COL1A1, COL5A1, CSNK2B, CUL2, FN1, HNRNPA1, ILK, PCBP1, PCNA, PSMA7, SCRIB, SSR4, TMEM109, TUBA1A, UBC, VAPA, XPO1, YWHAE

Column: fgene-12-771092.nxml--Hub_genes_1
Genes (20): AURKA, CUL4A, DCUN1D1, DOLPP1, EIF3I, EZH2, GAPVD1, HSPA5, HSPA9, JAK2, PMM1, PRKCQ, RASA1, RPL26L1, SATB2, SEC61B, TNNT1, TUBA1B, TUBA1C, TUBB

Column: fgene-12-771092.nxml--Hub_genes_2
Genes (20): ARF6, BUB1B, COXFA4, CREB1, GORASP2, JUNB, KPNA2, MAD2L1, MMP14, MYH9, NACA, NFKB1, PAXIP1, PROCR, RAN, RBBP4, SP110, SPARC, TDG, WASF2

Column: fgene-12-771092.nxml--Hub_genes_3
Genes (19): CCNB1, CCND1, CCT6A, CENPE, CLNS1A, DNMT3B, EEF1A2, EIF3D, FANCG, ICAM1, IPO7, KIF11, KIF2C, PHF20L1, PIAS1, PINK1, RAE1, TOP2A, UBFD1

Column: fgene-12-771092.nxml--Genes
Genes (34): ACTB, AURKA, BUB1, COL1A1, COL5A1, CSNK2B, CUL2, DCUN1D1, DOLPP1, EZH2, FN1, GAPVD1, HNRNPA1, HSPA5, ILK, JAK2, PCBP1, PCNA, PMM1, PSMA7, RASA1, RPL26L1, SATB2, SCRIB, SEC61B, SSR4, TMEM109, TNNT1, TUBA1A, TUBB, UBC, VAPA, XPO1, YWHAE

Column: Table2.xlsx-final_matrix_534L-X0
Caption: Click here for additional data file
Genes (533): ABCA12, ABCA6, ABCC5, ACBD3, ACBD4, ACP5, ACSS3, ACTB, ACTR10, ADAM12, AGK, AKAP12, AKR1C3, AKR7A2, ALAD, ALDH3B2, ANKRD46, AP2S1, AP3B1, AP3M2, ARF6, ARFGAP1, ARG2, ARMC1, ASMTL, ASPM, ATF3, ATG2B, ATP2B1, ATP5PD, ATP6V0D1, AURKA, BACH1, BICRA, BIRC5, BLVRA, BPTF, BUB1, BUB1B, CACNB3, CACNB4, CAPNS1, CCN1, CCNB1, CCNB2, CCND1, CCNE2, CCR6, CCT6A, CD79A, CDC25A, CDC42BPA, CDCA4, CDH2, CDH22, CDIPT, CENPE, CENPF, CENPI, CEP55, CERK, CETN3, CFB, CHFR, CHMP1B, CIAO1, CITED2, CKAP2, CKS2, CLK4, CLNS1A, CLPB, CLUL1, CNBP, CNNM4, COCH, COL10A1, COL11A1, COL1A1, COL3A1, COL5A1, COL5A2, COL5A3, COL6A3, COPS8, CORIN, COX7C, COXFA4, CPT2, CRAT, CREB1, CRIP1, CSAD, CSE1L, CSF2RA, CSNK2B, CSTF3, CTBP1, CTPS2, CTSK, CUL2, CUL4A, CUTA, CYCS, CYP39A1, DAP3, DAZAP2, DCLK1, DCUN1D1, DCUN1D2, DDOST, DDX31, DEAF1, DENR, DES, DGCR2, DHX38, DNA2, DNAAF11, DNAH9, DNAJC12, DNAJC9, DNASE2, DNM1, DNM3, DNMT3B, DOCK4, DOLPP1, DPY19L4, DSN1, DYNLT3, EBP, ECHDC3, EDN1, EEF1A2, EID1, EIF3D, EIF3G, EIF3I, EIF4E, EIF5B, ELMO2, ELOVL6, ELP1, EML1, ENTPD3, ENTPD5, ENY2, EP400, EPS8, ERG28, ESM1, EZH2, F3, FANCG, FANCI, FAP, FASTKD1, FBXW4, FGF1, FKBP2, FKBP3, FN1, FOXF1, G3BP2, GALNT6, GAPVD1, GATAD2A, GBE1, GDE1, GDPD3, GGCX, GINS2, GINS3, GLRB, GMDS, GMFB, GMPR, GOLGA1, GOLM1, GORASP2, GRAMD4, GSDME, HEATR6, HERC2, HMGB2, HMMR, HNRNPA1, HPRT1, HSPA5, HSPA9, HTRA1, HYAL2, HYOU1, IARS1, IBSP, ICAM1, IFNGR2, IFT56, IGF2R, IL17RA, IL33R, IL6, ILK, IMP3, ING1, INPP1, INSIG2, INTS3, IPO7, IPPK, IRF1, ISYNA1, ITGA6, ITIH1, JAK2, JAM3, JCAD, JTB, JUNB, JUND, KANK1, KCNJ2, KCNJ8, KCNK5, KCNMB3, KHDC4, KIF11, KIF14, KIF15, KIF16B, KIF20A, KIF2C, KIF4A, KLF4, KLF6, KLHL20, KLHL3, KLHL9, KLK11, KLK3, KPNA2, LACTB2, LAMB1, LAMB3, LARS2, LCP1, LEMD3, LENEP, LETM1, LIMK2, LITAF, LMCD1, LMTK1, LPGAT1, LRBA, LRRC15, LRRC17, LSAMP, LSG1, LSM2, LYPLA1, MAD2L1, MALL, MAP2K2, MAP4K4, MCF2L, MCL1, MCTP2, MED13, MED16, MED6, MELK, METRN, METTL1, MFAP5, MGRN1, MIA2, MKI67, MKRN1, MLH3, MMD, MMP14, MMP19, MORF4L2, MPST, MRPL40, MRPS17, MSX1, MTF1, MTHFD1, MTUS1, MTX1, MYH9, MYT1, NACA, NAMPT, NAV3, NCAPG, NEDD9, NEFH, NEIL3, NEK2, NEK7, NEU1, NFIB, NFIC, NFKB1, NFX1, NGDN, NIPA2, NIPSNAP1, NLGN4X, NOL8, NOX4, NUAK1, NUP107, NUP133, NUP43, OAZ1, OIP5, OLFML2A, OMD, PADI2, PAXIP1, PBK, PBXIP1, PCBP1, PCLAF, PCNA, PCP4, PDCL, PDE4D, PDE9A, PDIA6, PEX14, PFKFB3, PFKM, PHACTR4, PHF20L1, PIAS1, PINK1, PITPNA, PKP3, PLEKHF2, PLS3, PMAIP1, PMM1, PMP22, POGLUT2, POLD3, POLR2H, POP1, POSTN, PPEF1, PPFIA1, PPIC, PPP3CB, PRKCH, PRKCQ, PROCR, PRPS1, PRR11, PRRG1, PSAT1, PSMA7, PSMB8, PSMC6, PTPRD, PTTG1, PUS7, RAB22A, RABIF, RACGAP1, RAD54B, RAD54L, RAD9A, RAE1, RAI14, RAN, RANBP17, RARRES1, RASA1, RBBP4, RBL2, RBM28, RBM4B, RBM6, RELB, REXO4, RHOT1, RIOK2, RLN1, RND1, RNF146, RPAP3, RPE65, RPL10L, RPL26L1, RRAD, RRAS2, RRM2, RRP12, RRP15, RTN4, SART3, SAT1, SATB2, SAXO6, SCRIB, SDC1, SEC22A, SEC61B, SELENBP1, SENP6, SGSM3, SHQ1, SLC1A3, SLC1A5, SLC20A1, SLC25A16, SLC28A2, SLC2A8, SLC31A1, SLC38A6, SMYD2, SNAI2, SNAPC4, SNRPA, SNRPB2, SNRPG, SNX11, SNX24, SNX6, SOCS2, SOX9, SP110, SPAG16, SPAG5, SPARC, SPON1, SPP1, SPR, SSR4, STAU2, STC2, SULT1A1, SULT1A2, TAF2, TAP1, TASP1, TBXA2R, TCF21, TCIRG1, TDG, TEK, TFB2M, TFEB, TGFBI, THBS2, TINAGL1, TLR5, TLR6, TMCC1, TMCO1, TMEM109, TMEM33, TMEM62, TNFAIP6, TNNT1, TNPO3, TOP2A, TOR1B, TRAF5, TREM2, TRIM29, TSC2, TSPAN13, TSPAN32, TSPYL2, TTC13, TTK, TUBA1A, TUBA1B, TUBA1C, TUBB, TUFT1, TYRP1, UBC, UBE2C, UBE2J1, UBE2Q1, UBE2V2, UBE3C, UBFD1, UBQLN2, UCKL1, UPF3B, UQCRB, USP12, VAMP4, VANGL1, VAPA, WASF2, WDR26, WIPF2, WWTR1, XPO1, XYLT2, YIPF2, YTHDF3, YWHAE, ZCCHC10, ZCCHC14, ZCCHC2, ZCCHC8, ZMYND8, ZNF143, ZNF22, ZNF232, ZNF250, ZNF26, ZNF277, ZNF32, ZNF329, ZNF354A, ZNF430, ZNF432, ZNF587, ZNF606, ZNF7, ZNF747, ZWINT
